Paper: PMC11263823
Source: Rummagene, which extracts columns of genes from supplementary tables. Genes are given as human symbols even where the study used another organism, and not in the table's order.

Column: 2153-8174-25-3-089-s1.docx-1-Gene_name
Genes (109): ACACB AMHR2 ARHGAP35 ATM ATP5F1C BCL6B CAPN10 CNOT8 COXFA4 COXFA4L2 CPA6 CTSK CYB5B ERBB2 FMO5 GCG GDF15 GPD2 HEXB HMGB3 HNF1B HRAS IDH1 INS KCNJ11 KRAS KRT25 MAGED1 MAP3K5 MMP1 MT-ND1 MT-ND2 MT-ND3 MT-ND4 MT-ND4L MT-ND5 MT-ND6 MTOR NBEA NDUFA1 NDUFA10 NDUFA11 NDUFA12 NDUFA13 NDUFA2 NDUFA3 NDUFA5 NDUFA6 NDUFA7 NDUFA8 NDUFA9 NDUFAB1 NDUFAF1 NDUFAF2 NDUFAF3 NDUFAF4 NDUFB1 NDUFB10 NDUFB11 NDUFB2 NDUFB3 NDUFB4 NDUFB5 NDUFB6 NDUFB7 NDUFB8 NDUFB9 NDUFC1 NDUFC2 NDUFS1 NDUFS2 NDUFS3 NDUFS4 NDUFS5 NDUFS6 NDUFS7 NDUFS8 NDUFV1 NDUFV2 NDUFV3 NKIRAS1 NR1I2 NRAS PIK3CA PPARA PRKAA1 PRKAA2 PRKAB1 PRKAB2 PRKAG1 PRKAG2 PRKAG3 PROKR1 PRPF31 PTEN RBCK1 SLC16A6 SLC19A3 SLC22A1 SLC22A2 SLC22A3 SLC29A4 SLC2A2 SLC47A1 SLC47A2 SMAD4 SP1 STK11 UTP14A

Column: 2153-8174-25-3-089-s1.docx-1-ENSG_ID
Genes (102): ACACB AMHR2 ARHGAP35 ATM ATP5F1C BCL6B C11orf65 CAPN10 CNOT8 COXFA4 COXFA4L2 CPA6 CTSK CYB5B ERBB2 FMO5 GCG GDF15 GPD2 HEXB HMGB3 HRAS IDH1 INS KCNJ11 KRAS KRT25 MAGED1 MAP3K5 MMP1 MTOR NBEA NDUFA1 NDUFA10 NDUFA11 NDUFA12 NDUFA13 NDUFA2 NDUFA3 NDUFA5 NDUFA6 NDUFA7 NDUFA8 NDUFA9 NDUFAB1 NDUFAF1 NDUFAF2 NDUFAF3 NDUFAF4 NDUFB1 NDUFB10 NDUFB11 NDUFB2 NDUFB3 NDUFB4 NDUFB5 NDUFB6 NDUFB7 NDUFB8 NDUFB9 NDUFC1 NDUFC2 NDUFS1 NDUFS2 NDUFS3 NDUFS4 NDUFS5 NDUFS6 NDUFS7 NDUFS8 NDUFV1 NDUFV2 NDUFV3 NKIRAS1 NR1I2 NRAS PIK3CA PPARA PRKAA1 PRKAA2 PRKAB1 PRKAB2 PRKAG1 PRKAG2 PRKAG3 PROKR1 PRPF31 PTEN RBCK1 SLC16A6 SLC19A3 SLC22A1 SLC22A2 SLC22A3 SLC29A4 SLC2A2 SLC47A1 SLC47A2 SMAD4 SP1 STK11 UTP14A

Column: 2153-8174-25-3-089-s1.docx-6-Exposure; 2153-8174-25-3-089-s1.docx-8-Exposure; 2153-8174-25-3-089-s1.docx-12-Exposure
Genes (5): CYB5B HMGB3 NDUFA6 NDUFAF3 PRKAA1
